Gene lists read by software from the paper's tables and supplementary files (Rummagene). Names were converted to human gene symbols, whatever the organism studied; row order is not kept.

Genes (60): COL12A1 PAG1 PUS7L GDAP1 SRGAP1 FABP12 RAP1B RXYLT1 SAMD12 DICER1 PEX2 MED30 STAU2 TNFRSF11B ZFHX4 TRPS1 MRPS28 IL7 CLVS2 SLC16A7 PMP2 IMPG1 TBC1D30 STMN2 BCKDHB ANO4 FABP5 EXT1 SOX5 BCL2L14 IFNG CD69 SLC35E3 PKIA NUP107 TAFA2 HEY1 EYA1 TOP1 EIF3H TRPA1 MSC LACTB2 SYT1 ST3GAL1 TPD52 LLPH CHD6 TRHR ASAP1 COLEC10 ZHX2 PPM1H CKAP4 CPM ZNF704 CYP7B1 RMDN1 WIF1 ZNF16
Column: 40104_2017_199_MOESM2_ESM.docx-0-Symbol
Caption: In Table 1 are presented SNPs and genes identified for SC**2**  Genome-wide (in bold) and chromosome-wise associations for scrotal circumference at 420 days of age. Gene symbols, SNP reference number, and chromosomes (Chr) and positions (Pos, in megabase) were obtained from NCBI website. Distances to gene (kilobase) are presented from 5′ to gene and 3′ to gene directions. If distance equals zero (0.00), the SNP is on intragenic region. P-values are presented as the minimum (Min) and maximum (Max) significance obtained from the generalized quasi-likelihood method. (DOCX 34 kb)

Genes (62): CYP7B1 LACTB2 FABP5 TBC1D30 EXT1 ZHX2 GDAP1 SAMD12 ZNF16 RMDN1 STAU2 ANO4 EYA1 SRGAP1 ZNF704 TRPA1 BCKDHB SLC16A7 RHNO1 CLVS2 SOX5 CPM TAFA2 PAG1 MED30 ZFHX4 IMPG1 NUP107 FOXM1 ST3GAL1 COLEC10 TOP1 SLC35E3 MRPS28 STMN2 SYT1 DICER1 CKAP4 MSC COL12A1 IFNG IL7 TNFRSF11B PPM1H TPD52 PEX2 CD69 HEY1 RXYLT1 BCL2L14 PKIA EIF3H FABP12 PMP2 LLPH WIF1 RAP1B TRPS1 TRHR PUS7L ASAP1 CHD6
Column: 40104_2017_199_MOESM3_ESM.docx-0-Gene_Symbol
Caption: regarding genes, pseudogenes, and non-coding RNA are presented in Additional files 1, 2, and **3**  Candidate genes identified for scrotal circumference at 420 days of age. (DOCX 26 kb)

Paper: PMC5569548
